Paper: PMC9977643
Source: Rummagene, which extracts columns of genes from supplementary tables. Genes are given as human symbols even where the study used another organism, and not in the table's order.

Column: 40246_2023_454_MOESM3_ESM.xlsx-T2_List_of_the_risk_protiens-Network_1
Caption: we constructed protein–protein interaction networks for 56 risk proteins that contain a total of 9**3**  Additional file 3. Enrichment analysis of the molecular functions of the 24 constructed networks
Genes (117): A2M ABCA1 ABCG1 ABCG5 ABCG8 AHNAK ANXA2 APOA1 APOB APOE APP CASP3 CCL2 CD28 CDK5 CEPT1 CTSB CTSL CXCL1 CXCL8 DYSF ELANE FASN FN1 FYN GSK3B HAMP HSPA5 IFI27 IFI6 IFIT1 IFIT2 IFIT3 IFITM3 IFNA1 IFNA2 IFNAR1 IFNAR2 IFNB1 IFNW1 IL10 IL10RA IL10RB IL12RB1 IL17A IL1B IL4 IL6 IL6R IL6ST IRAK1 IRF1 IRF7 IRF9 ISG15 ISG20 ITGA4 ITGB1 ITGB2 ITGB3 ITGB7 JAK1 KLK3 KLK4 KLKB1 LDLR LPCAT4 LRP1 LRP8 MADCAM1 MAPT MARK2 MX1 MX2 MYD88 NR1H2 OAS1 OAS2 OASL PEDS1 PEDS1-UBE2V1 PLD1 PLD2 PLD3 PLD4 PXN RNASEL RSAD2 RXRA RXRB RXRG S100A10 S100B SELENOI SNCA SOCS1 SOCS3 SORL1 SREBF1 STAT1 STAT2 STAT3 TLR7 TNF TRAF6 TREM2 TRPA1 TUBB3 TYK2 UBE2N UBE2V1 UNC93B1 USP18 VAPA VCAM1 VLDLR YWHAZ

Column: 40246_2023_454_MOESM3_ESM.xlsx-T2_List_of_the_risk_protiens-Network_2
Genes (36): ADM ARMS2 C2 C3 C4A C4B C4BPA CD40 CD55 CD59 CFB CFH CFHR1 CFHR3 CFI COLEC11 CRP EGF EGR1 F10 F2 F3 F5 F7 F9 ITGAM MASP1 MASP2 NFKB1 NFKBIA PLG PROS1 PTX3 RELA SERPINC1 TFPI

Column: 40246_2023_454_MOESM3_ESM.xlsx-T2_List_of_the_risk_protiens-Network_3
Genes (15): ACE ACE2 AGT AGTR1 AGTR2 DPP9 KNG1 MEP1A MME PRCP REN RHOA RHOC SLC1A7 SLC6A19

Column: 40246_2023_454_MOESM3_ESM.xlsx-T2_List_of_the_risk_protiens-Network_4
Genes (11): FBXW7 HES1 HES5 HEY1 HEY2 MAML1 MAML3 NCSTN NOTCH4 PSEN1 RBPJ

Column: 40246_2023_454_MOESM3_ESM.xlsx-T2_List_of_the_risk_protiens-Network_5
Genes (11): ANK3 CALM1 CALM3 DLG1 DMD GJA1 PKP2 SCN1B SCN4B SCN5A SNTA1

Column: 40246_2023_454_MOESM3_ESM.xlsx-T2_List_of_the_risk_protiens-Network_6
Genes (11): MRPL42 MRPS11 MRPS15 MRPS18B MRPS21 MRPS27 MRPS31 MRPS33 MRPS5 MRPS6 MRPS7

Column: 40246_2023_454_MOESM3_ESM.xlsx-T2_List_of_the_risk_protiens-Network_7
Genes (11): BBS1 BBS2 BBS4 BBS5 BBS7 BBS9 LZTFL1 MCHR1 SMO SSTR3 TTC8

Column: 40246_2023_454_MOESM3_ESM.xlsx-T2_List_of_the_risk_protiens-Network_8
Genes (11): B2M CD160 CD8A HLA-G KIR2DL4 KIR3DL1 KLRC1 KLRD1 LILRB1 LILRB2 STAC

Column: 40246_2023_454_MOESM3_ESM.xlsx-T2_List_of_the_risk_protiens-Network_9
Genes (11): AGL GBE1 GYG1 GYS1 GYS2 NHLRC1 PPP1R3C PYGB PYGM TRIM7 UGP2

Column: 40246_2023_454_MOESM3_ESM.xlsx-T2_List_of_the_risk_protiens-Network_10
Genes (10): AQP4 CASR DLG4 ESR1 GNAQ GRM1 GRM5 HOMER1 HOMER2 PRNP

Column: 40246_2023_454_MOESM3_ESM.xlsx-T2_List_of_the_risk_protiens-Network_11
Genes (11): COG1 COG2 COG3 COG4 COG5 COG6 COG7 COG8 GOLGA3 RAB28 TSNAX

Column: 40246_2023_454_MOESM3_ESM.xlsx-T2_List_of_the_risk_protiens-Network_12
Genes (11): ADAM17 ANTXR1 ANTXR2 BACE1 COL23A1 FBN1 FURIN MMP14 NGF NOTCH1 PACS1

Column: 40246_2023_454_MOESM3_ESM.xlsx-T2_List_of_the_risk_protiens-Network_13
Genes (8): ABO FUT1 FUT2 FUT3 FUT4 FUT5 FUT6 FUT9

Column: 40246_2023_454_MOESM3_ESM.xlsx-T2_List_of_the_risk_protiens-Network_14
Genes (8): CUBN CYP24A1 CYP27B1 CYP2R1 GC LGMN LRP2 VDR

Column: 40246_2023_454_MOESM3_ESM.xlsx-T2_List_of_the_risk_protiens-Network_15
Genes (7): BDP1 BRF2 GTF3C3 POLR3B POLR3D POLR3F TBP

Column: 40246_2023_454_MOESM3_ESM.xlsx-T2_List_of_the_risk_protiens-Network_16
Genes (6): TNFRSF13B TNFRSF13C TNFRSF17 TNFSF13B TRAF2 TRAF3

Column: 40246_2023_454_MOESM3_ESM.xlsx-T2_List_of_the_risk_protiens-Network_17
Genes (5): AKAP9 KCNE1 KCNE3 KCNH2 KCNQ1

Column: 40246_2023_454_MOESM3_ESM.xlsx-T2_List_of_the_risk_protiens-Network_18
Genes (5): FYCO1 MAP1LC3A MAP1LC3B RAB7A RAB7B

Column: 40246_2023_454_MOESM3_ESM.xlsx-T4_List_of_PPI_with_conf_900-node1
Genes (229): A2M ABCA1 ABCG1 ABCG5 ABCG8 ABO ACE ACE2 ADAM17 ADM AGL AGT AGTR1 AHNAK AKAP9 ANK3 ANTXR1 ANTXR2 ANXA2 APOA1 APOB APOE APP AQP4 AR ARMS2 B2M BACE1 BBS1 BBS2 BBS4 BBS5 BBS7 BBS9 BDP1 BRF2 C2 C3 C4A C4B C4BPA CALM1 CALM3 CASP3 CASR CCL2 CCL25 CD160 CD28 CD40 CD55 CD8A CDK5 CEPT1 CFB CFH CFHR1 COG1 COG2 COG3 COG4 COG5 COG6 COG7 COG8 COL23A1 COLEC11 CTSB CTSL CUBN CXCL1 CXCL16 CXCL8 CYP24A1 CYP27B1 DLG1 DLG4 DMD DPP4 EGF EGR1 ESR1 F10 F2 F3 F5 F7 F9 FASN FBN1 FBXW7 FN1 FOXP4 FURIN FUT1 FUT2 FUT3 FUT4 FUT5 FUT6 FYCO1 FYN GBE1 GC GJA1 GNAQ GOLGA3 GRM1 GRM5 GSK3B GYG1 GYS1 GYS2 HES1 HES5 HEY1 HEY2 HLA-G HOMER1 IFI27 IFI6 IFIT1 IFIT2 IFIT3 IFITM3 IFNA1 IFNA2 IFNAR1 IFNAR2 IFNB1 IL10 IL10RA IL10RB IL12RB1 IL17A IL1B IL4 IL6 IL6R IL6ST IRAK1 IRF1 IRF7 IRF9 ISG15 ISG20 ITGA4 ITGB1 ITGB2 ITGB3 ITGB7 JAK1 KCNE1 KCNE3 KCNH2 KIR3DL1 KLRC1 KNG1 LPCAT4 LRP8 LZTFL1 MAML1 MAML3 MAP1LC3A MAPT MASP1 MCHR1 MEP1A MRPL42 MRPS11 MRPS15 MRPS18B MRPS21 MRPS27 MRPS31 MRPS33 MRPS5 MRPS6 MX1 MX2 MYD88 NCSTN NFKB1 NFKBIA NHLRC1 NOTCH4 NR1H2 OAS1 OAS2 OASL PEDS1-UBE2V1 PKP2 PLD1 PLD2 PLD3 PLD4 PLG POLR3B POLR3D PXN PYGB PYGM RAB7A RHOA RNASEL RSAD2 RXRA RXRB SCN1B SCN4B SCN5A SELENOI SLC36A2 SMO SOCS1 SOCS3 STAT1 STAT2 STAT3 TLR7 TNFRSF13B TNFRSF13C TNFRSF17 TNFSF13B TRAF2 TRAF6 UBE2N XCL1 XCL2

Column: 40246_2023_454_MOESM3_ESM.xlsx-T4_List_of_PPI_with_conf_900-node2
Genes (248): ABCG8 AGT AGTR1 AGTR2 ANTXR2 ANXA2 APOA1 APOB APOE APP BBS2 BBS4 BBS5 BBS7 BBS9 BRF2 C4A C4B C4BPA CCR9 CD40 CD55 CD59 CD8A CFB CFH CFHR1 CFHR3 CFI COG2 COG3 COG4 COG5 COG6 COG7 COG8 COLEC11 CRP CXCL1 CXCL8 CXCR6 CYP27B1 CYP2R1 DPP4 DYSF EGF ELANE F2 F3 F5 F7 F9 FURIN FUT1 FUT2 FUT3 FUT4 FUT5 FUT6 FUT9 GBE1 GC GNAQ GOLGA3 GRM1 GRM5 GSK3B GTF3C3 GYG1 GYS1 GYS2 HAMP HAND1 HEY1 HEY2 HLA-G HOMER1 HOMER2 HSPA5 IFI6 IFIT1 IFIT2 IFIT3 IFITM3 IFNAR1 IFNAR2 IFNB1 IFNW1 IL10 IL10RB IL1B IL4 IL6 IL6R IL6ST IRF1 IRF7 IRF9 ISG15 ISG20 ITGA4 ITGAM ITGB1 ITGB2 ITGB3 ITGB7 JAK1 KCNE1 KCNE3 KCNH2 KCNQ1 KIR2DL4 KIR3DL1 KLK3 KLK4 KLKB1 KLRC1 KLRD1 KNG1 LDLR LGMN LILRB1 LILRB2 LPCAT4 LRP1 LRP2 LRP8 LZTFL1 MADCAM1 MAML1 MAML3 MAP1LC3A MAP1LC3B MAPT MARK2 MASP1 MASP2 MCHR1 MEP1A MME MMP14 MRPS11 MRPS15 MRPS18B MRPS21 MRPS27 MRPS31 MRPS33 MRPS5 MRPS6 MRPS7 MX1 MX2 MYD88 NFKB1 NFKBIA NGF NHLRC1 NOTCH1 NOTCH4 NR1H2 OAS1 OAS2 OASL PACS1 PEDS1 PEDS1-UBE2V1 PKP2 PLD1 PLD2 PLD3 PLD4 PLG POLR3B POLR3D POLR3F PPP1R3C PRCP PRNP PROS1 PSEN1 PTX3 PXN PYGB PYGM RAB28 RAB7A RAB7B RBPJ RELA REN RHOA RHOC RNASEL RSAD2 RXRA RXRB RXRG S100A10 S100B SCN4B SCN5A SELENOI SERPINC1 SLC1A7 SLC6A19 SLC6A20 SMO SNCA SNTA1 SOCS1 SOCS3 SORL1 SREBF1 SSTR3 STAC STAT1 STAT2 STAT3 TBP TFPI TLR7 TMPRSS2 TNF TNFRSF13C TNFRSF17 TNFSF13B TRAF2 TRAF3 TRAF6 TREM2 TRIM7 TRPA1 TSNAX TTC8 TUBB3 TYK2 UBE2N UBE2V1 UGP2 UNC93B1 USP18 VAPA VCAM1 VDR VLDLR XCR1 YWHAZ

Column: 40246_2023_454_MOESM3_ESM.xlsx-T5_List_of_PPI_with_conf_700-node1
Genes (340): A2M ABCA1 ABCA12 ABCG1 ABCG5 ABCG8 ABHD5 ABO ACE ACE2 ACKR4 ACTA1 ADAM17 ADM AGL AGT AGTR1 AGTR2 AHNAK AHNAK2 AKAP9 ALOXE3 ANK3 ANTXR1 ANTXR2 ANXA2 APOA1 APOB APOE APP AQP4 AR ARMS2 B2M BACE1 BATF3 BBS1 BBS2 BBS4 BBS5 BBS7 BBS9 BDKRB2 BDP1 BRF2 C1R C1S C2 C3 C4A C4B C4BPA C4BPB CA1 CA13 CA14 CA5A CA5B CA7 CA8 CALD1 CALM1 CALM3 CASP3 CASR CCHCR1 CCL19 CCL2 CCL20 CCL21 CCL25 CCL27 CCL28 CCL3 CCL4 CCL5 CCL8 CCR9 CCZ1B CD160 CD28 CD40 CD40LG CD55 CD59 CD8A CDK5 CEPT1 CERS3 CFB CFH CFHR1 CFHR3 CLEC9A CNN3 COG1 COG2 COG3 COG4 COG5 COG6 COG7 COG8 COL23A1 COLEC10 COLEC11 COX8A CTSB CTSL CUBN CXCL1 CXCL10 CXCL12 CXCL16 CXCL8 CXCL9 CXCR6 CYP24A1 CYP27B1 CYP2R1 CYP4F22 DLG1 DLG4 DLX3 DMD DPP4 DPP7 DPP9 EGF EGR1 EPCAM ERAP2 ERG ESR1 ETV1 ETV4 F10 F2 F3 F5 F7 F9 FASN FBN1 FBXW7 FCN3 FKBP2 FN1 FOXP2 FOXP3 FOXP4 FTH1 FURIN FUT1 FUT2 FUT3 FUT4 FUT5 FUT6 FYCO1 FYN GABARAPL2 GBE1 GC GJA1 GNAQ GOLGA3 GRM1 GRM5 GSK3B GTF3C3 GYG1 GYS1 GYS2 HAND1 HES1 HES5 HEY1 HEY2 HLA-G HOMER1 IFI27 IFI6 IFIT1 IFIT2 IFIT3 IFITM3 IFNA1 IFNA2 IFNAR1 IFNAR2 IFNB1 IL10 IL10RA IL10RB IL12RB1 IL17A IL1B IL4 IL6 IL6R IL6ST IRAK1 IRF1 IRF7 IRF9 ISG15 ISG20 ITGA4 ITGB1 ITGB2 ITGB3 ITGB7 JAK1 KCNE1 KCNE3 KCNE4 KCNE5 KCNH2 KCNJ2 KCNQ1 KCNQ2 KIR2DL4 KIR3DL1 KLK4 KLRC1 KLRD1 KNG1 LDLR LILRB2 LIPN LPCAT4 LRP8 LSR LTBR LZTFL1 MAML1 MAML3 MAP1LC3A MAPT MARK2 MASP1 MCHR1 MEIS1 MEP1A MME MRPL42 MRPS11 MRPS15 MRPS18B MRPS21 MRPS27 MRPS31 MRPS33 MRPS5 MRPS6 MX1 MX2 MYD88 NCSTN NFKB1 NFKBIA NHLRC1 NIPAL4 NKX3-1 NOTCH4 NR1H2 NR3C2 OAS1 OAS2 OASL PARP1 PEDS1 PEDS1-UBE2V1 PIK3C2A PKP2 PLD1 PLD2 PLD3 PLD4 PLG POLR1C POLR3A POLR3B POLR3D POLR3F POLR3H PRKDC PSEN1 PTH PXN PYGB PYGM RAB7A RAB7B RHOA RNASEL RSAD2 RUNX2 RXRA RXRB SACK1H SCN1B SCN4B SCN5A SELENOI SERPINC1 SGMS1 SLC1A7 SLC22A5 SLC36A2 SLC45A3 SLC6A20 SMO SNAPC1 SNCA SOCS1 SOCS3 SSTR3 STAT1 STAT2 STAT3 STUB1 TAGAP TCF19 TLR7 TMPRSS2 TNF TNFRSF13B TNFRSF13C TNFRSF17 TNFSF13B TRAF2 TRAF3 TRAF6 UBE2K UBE2N XCL1 XCL2 XYLT1

Column: 40246_2023_454_MOESM3_ESM.xlsx-T5_List_of_PPI_with_conf_700-node2
Genes (357): ABCG8 ADGRE2 AGT AGTR1 AGTR2 AHNAK2 ALOXE3 ANTXR2 ANXA2 APOA1 APOB APOE APP BACE1 BBS2 BBS4 BBS5 BBS7 BBS9 BDKRB2 BRF2 C1S C2 C3 C4A C4B C4BPA C4BPB CACNA1C CALM3 CCL19 CCL20 CCL21 CCL25 CCL3 CCL4 CCL5 CCR9 CD40 CD40LG CD55 CD59 CD8A CDSN CERS3 CFB CFH CFHR1 CFHR3 CFI CLEC4M CLEC9A CNN3 COG2 COG3 COG4 COG5 COG6 COG7 COG8 COLEC10 COLEC11 COX8A CRP CSRP3 CTSL CXCL1 CXCL10 CXCL12 CXCL13 CXCL8 CXCL9 CXCR6 CYP24A1 CYP27B1 CYP2R1 CYP4F22 DMD DPP4 DPP9 DYSF EGF EIPR1 ELANE ERAP2 ERG ETV1 F2 F3 F5 F7 F9 FCN3 FKBP2 FOXP3 FOXP4 FTH1 FURIN FUT1 FUT2 FUT3 FUT4 FUT5 FUT6 FUT9 FYCO1 FYN GABARAPL2 GBE1 GC GJA1 GNAQ GOLGA3 GRM1 GRM5 GSK3B GTF3C3 GYG1 GYS1 GYS2 HAMP HAND1 HAND2 HES5 HES7 HEY1 HEY2 HLA-G HOMER1 HOMER2 HSPA5 ICAM1 IFI6 IFIT1 IFIT2 IFIT3 IFITM3 IFNAR1 IFNAR2 IFNB1 IFNW1 IL10 IL10RB IL17A IL1B IL4 IL6 IL6R IL6ST IRF1 IRF7 IRF9 ISG15 ISG20 ITGA4 ITGAM ITGB1 ITGB2 ITGB3 ITGB7 JAK1 KCNE1 KCNE3 KCNE4 KCNE5 KCNH2 KCNJ2 KCNQ1 KCNQ2 KCNQ4 KIR2DL4 KIR3DL1 KLK3 KLK4 KLKB1 KLRC1 KLRD1 KNG1 LAMP1 LDLR LGMN LILRB1 LILRB2 LIPN LPCAT4 LRP1 LRP2 LRP8 LTBR LZTFL1 MADCAM1 MAML1 MAML3 MAP1LC3A MAP1LC3B MAPT MARK2 MASP1 MASP2 MCHR1 MEIS1 MEIS2 MEP1A MME MMP14 MRPS11 MRPS15 MRPS18B MRPS21 MRPS27 MRPS31 MRPS33 MRPS5 MRPS6 MRPS7 MX1 MX2 MYD88 NFKB1 NFKBIA NGF NHLRC1 NIPAL4 NKX3-1 NLRP1 NOTCH1 NOTCH4 NR1H2 NR3C2 OAS1 OAS2 OASL PACS1 PEDS1 PEDS1-UBE2V1 PIGA PKP2 PLD1 PLD2 PLD3 PLD4 PLEKHA4 PLG PNPLA1 POLR1C POLR2C POLR3A POLR3B POLR3D POLR3F POLR3H PPP1R3C PPP1R3D PRCP PREP PRH2 PRKDC PRNP PROS1 PSEN1 PTH PTX3 PXN PYGB PYGM RAB28 RAB40AL RAB7A RAB7B RBPJ RELA REN RHOA RHOC RNASEL RSAD2 RUNX2 RXRA RXRB RXRG S100A10 S100B SACK1H SASS6 SCN1B SCN4B SCN5A SELENOI SERPINC1 SF1 SLC1A7 SLC25A18 SLC36A2 SLC47A1 SLC6A19 SLC6A20 SMAD6 SMO SMTN SNAPC1 SNCA SNTA1 SOCS1 SOCS3 SORL1 SREBF1 SRPX2 SSTR3 STAC STAT1 STAT2 STAT3 SUMO1 TBP TCF19 TFDP3 TFPI TGM1 TLR7 TMEM181 TMPRSS2 TMPRSS4 TNF TNFRSF13B TNFRSF13C TNFRSF17 TNFSF13B TPP2 TRAF2 TRAF3 TRAF6 TREM2 TRIM7 TRPA1 TSNAX TTC8 TUBB3 TYK2 UBE2K UBE2N UBE2V1 UGP2 UNC93B1 USP18 VAPA VCAM1 VDR VLDLR WDR72 XCL1 XCL2 XCR1 XYLT1 XYLT2 YWHAZ ZFYVE27 ZNF57

Column: 40246_2023_454_MOESM2_ESM.xlsx-T1_List_of_filtered_ge-Risk_genes_associated_genes_with_COVID-19_genetic_risk_variants
Caption: list of genetic risk variants associated with severe COVID-19 is displayed in Additional file **2**  Additional file 2. List of the 109 genetic risk variants and 24 network mapping for severe COVID-19
Genes (46): A2M ABO ACE ACE2 AHNAK ALOXE3 APOE BRF2 CCHCR1 CD55 CFH COLEC11 CXCR6 CYP24A1 DPP9 ERAP2 F3 FOXP4 FURIN GC GRM5 GYG1 HLA-G IFITM3 IFNAR2 IL6 ITGA4 KCNE1 LZTFL1 MAPT MRPS21 MX1 NOTCH4 NR1H2 NXPE2 OAS1 PEDS1-UBE2V1 PLEKHA4 SCN5A SLC6A20 TLR7 TMEM181 TMEM65 TMPRSS2 TNFRSF13C TYK2

Column: 40246_2023_454_MOESM2_ESM.xlsx-T2_Risk_varint-disease_mapping-Risk_gene
Genes (50): A2M ABO ACE ACE2 AHNAK ALOXE3 APOE BRF2 C4BPA CCHCR1 CCR9 CD55 CFH COLEC11 CXCR6 CYP24A1 DPP9 ERAP2 F3 FOXP4 FURIN FYCO1 GC GOLGA3 GRM5 GYG1 HLA-G IFITM3 IFNAR2 ITGA4 KCNE1 LZTFL1 MAPT MRPS21 MX1 NNMT NOTCH4 NR1H2 OAS1 PEDS1-UBE2V1 PLEKHA4 SCN5A SLC6A20 TLR7 TMEM181 TMEM65 TMPRSS2 TNFRSF13C TYK2 XCR1

Column: 40246_2023_454_MOESM2_ESM.xlsx-T4_AE_of_risk_variants-Risk_Gene
Genes (33): A2M ABO ACE ACE2 AHNAK APOE CCHCR1 CCR9 COLEC11 CXCR6 CYP24A1 DPP9 FURIN FYCO1 GC GRM5 GYG1 HLA-G IFITM3 IFNAR2 IL6 LZTFL1 MAPT MX1 NOTCH4 NR1H2 NXPE2 OAS1 PEDS1-UBE2V1 PLEKHA4 SLC6A20 TMPRSS2 XCR1

Column: 40246_2023_454_MOESM2_ESM.xlsx-T5_WOR-Risk_gene
Genes (49): A2M ABO ACE ACE2 AHNAK ALOXE3 APOE BRF2 CCHCR1 CCR9 CD55 CFH COLEC11 CXCR6 CYP24A1 DPP9 ERAP2 F3 FOXP4 FURIN FYCO1 GC GRM5 GYG1 HLA-G IFITM3 IFNAR2 IL6 ITGA4 KCNE1 LZTFL1 MAPT MRPS21 MX1 NOTCH4 NR1H2 NXPE2 OAS1 PEDS1-UBE2V1 PLEKHA4 SCN5A SLC6A20 TLR7 TMEM181 TMEM65 TMPRSS2 TNFRSF13C TYK2 XCR1

Column: 40246_2023_454_MOESM2_ESM.xlsx-T6_EOR-Risk_gene
Genes (42): A2M ABO ACE ACE2 ALOXE3 APOE BRF2 CCHCR1 CD55 CFH COLEC11 CXCR6 CYP24A1 DPP9 ERAP2 F3 FOXP4 FURIN GC GRM5 GYG1 HLA-G IFITM3 IL6 ITGA4 KCNE1 LZTFL1 MAPT MRPS21 MX1 NOTCH4 NR1H2 NXPE2 OAS1 PEDS1-UBE2V1 PLEKHA4 SLC6A20 TLR7 TMEM181 TMEM65 TMPRSS2 TYK2
